Paper: PMC8639975
Source: Rummagene, which extracts columns of genes from supplementary tables. Genes are given as human symbols even where the study used another organism, and not in the table's order.

Column: 41598_2021_98792_MOESM3_ESM.xlsx-S1_-_MEF2A_interacting_proteins-Table_S1_List_of_50_MEF2A_interacting_proteins_from_STRING_database_with_confidence_score_0_8
Caption: interactors with high confidence score (> 0.8) identified in the STRING database31 (Supplementary Table **S1**)  Supplementary Tables
Genes (50): MYF6, HDAC7, JUN, KAT2B, ABL1, MAPK7, CREBBP, CDH2, SUMO1, CTNNA1, ESRRA, BNIP2, PPP3CC, HDAC4, CTNNA2, CAMK2G, NFATC4, CDC42, TCF3, MYOD1, SPAG9, CDON, MAPK12, MAPK13, NFATC1, CAMK2D, PPP3CB, AKT1, PPP3CA, GRIP1, CAMK2A, CDH15, CTNNB1, EP300, MYOG, HDAC5, CAMK2B, CAMK4, HDAC9, MEF2D, PPARGC1A, SLC2A14, MAPK14, NFATC3, MAPK11, ASCL1, NFATC2, MEF2C, CABIN1, MYF5

Column: 41598_2021_98792_MOESM3_ESM.xlsx-S4_-_C2C12_GSEA_analysis-human_ortholog
Caption: interactors with high confidence score (> 0.8) identified in the STRING database31 (Supplementary Table **S1**)  Supplementary Tables
Genes (609): GPR137C, KIAA1614, MYH4, CDK5R1, ENHO, SCHIP1, DAPK2, KGD4, GADD45G, ISG15, PLCD4, GARIN3, TNNI1, ART5, DBI, TCAP, PGAM2, ENAH, MBOAT2, ITGB1BP2, FBXO32, C19orf67, IGF2, TNNI3K, ACTC1, C1QTNF3, SHROOM2, TSPAN9, NDRG4, ITGA6, NEXN, RBM24, UNC45B, PRKX, MAP3K8, PYGM, ADORA3, SPRR1A, NAV2, WHRN, ZBP1, VAMP5, CHD7, CLDN20, HECW2, PAXX, ANKMY1, SCX, PLAAT1, ITIH1, OTX1, FN3K, ZFHX2, ADAMTSL2, JSRP1, JAKMIP1, SLC4A3, FABP5, TAF7L, HSPB7, TRIM72, SLIRP, DNAJC15, IQSEC3, DMXL2, BCL6, TRIM55, RPGR, PLEKHA7, KLK3, MYL4, TNNC2, FITM1, SOX11, ENTPD3, DNAAF3, SPINK8, STMND1, MAMDC2, ACTN2, TNNC1, PKNOX2, CDKN1A, CD300LB, AAMDC, CHRD, USP20, CACNB1, COX6A2, TM6SF2, WNT10B, ABLIM3, CDH15, F2, KLF5, HLA-A, FAM241A, SMIM1, FABP4, RRAD, FHL1, R3HDML, SRPK3, DYSF, DNASE1L3, TSPAN13, TUBB6, DHRS7C, KLK10, SGCG, KIAA1217, DRP2, FBXL13, CDC42BPG, COL10A1, SRL, CYP46A1, ENTREP1, CASQ1, CKM, ANKRD23, ARHGAP33, CHST13, AJUBA, POLR2K, ASB2, ATP1A2, PDSS1, FES, SYNGR1, PSTPIP1, CNR1, CAMK2A, CHAC1, IFI16, CAND2, HDAC11, NDST4, TMEM25, FAM13C, SYTL2, NEURL1, COX7A2, CXCL13, LDB3, SLC6A19, SORT1, DLGAP4, PLPP7, NEURL2, ARMCX4, MYL9, PSPH, COX17, CKB, PMEPA1, GATM, GLIPR1, E2F2, FYN, CCSAP, CBFA2T3, TSPOAP1, PVALB, RBM38, HAP1, CCDC169-SOHLH2, ADAMTS6, CACNA1S, SLC7A5, SMPX, ITGB6, TBX15, CHN1, KLK11, SMIM5, MYH3, PSMD8, RYR3, PTGDS, TOB1, TNNT3, ZSCAN18, FADS3, LYRM9, CCDC88C, TEAD4, FGFR3, CHCHD10, GRIN2A, NMRK2, CASQ2, TSPAN33, LSP1, TCEAL7, MAP3K9, TMEM38A, H4C16, PPIL6, SORCS2, PKIG, ABRACL, PKHD1, FAM167A, TRIB3, FILIP1, VGLL2, TIMM8B, TCEAL5, TIGIT, IP6K3, FAM171A2, SMYD1, ANGPT4, HIGD1A, GPR179, SLC44A3, PLEKHB1, OTOG, LRRC39, RYR1, BIN1, GSE1, MYBPC1, SLC25A23, IGFBP5, MVD, MYH7, IFI44, PALM3, TUBA4A, PTGIS, IL1B, CAP2, TAMALIN, CPLX2, CD36, CEP57L1, BAIAP2L1, RHPN1, ITGA10, ACHE, MYBPC2, ANKRD2, ELMO3, CAVIN4, TNFAIP3, CSRP3, AIF1L, ODC1, SLC7A4, APOL6, AKNAD1, RFLNB, ENO4, PLXNB3, COX7B, GPC1, TM6SF1, RASSF3, SGCA, FBXO40, DOK7, NYX, LHX2, KLHL41, MYOG, GLRX5, CORO6, ATP9A, CD200, PLAAT3, TBC1D8, LAMC3, SERINC2, TRIM63, DLL1, CKS2, DES, IRF6, MED31, ERBB3, JAG2, ZNF692, NDUFC1, ANK1, MYL6B, ARHGEF6, IGFBP2, C11orf96, PACSIN3, SORBS1, GADD45B, USP18, TP53INP2, MYOM3, HSF2BP, PALD1, KCNC1, COL11A2, TGFBI, SLC11A1, SHROOM3, RASSF7, PITPNM2, PKIA, CCDC83, OAS1, AGRN, MTFP1, FST, HTR2B, BAALC, PCSK9, THEMIS, ANKRD1, SERPINB7, PFKM, EBP, CTRL, CLDN2, XAF1, TNNT1, SYT8, AFAP1L1, KRT16, CRLS1, ADM, PCYT2, NPTX1, SACK1A, KIF24, FLNC, ARHGEF26, TNFSF15, ABRA, CASZ1, LMOD1, SEMA6A, USP2, MB, TEAD3, PGM5, CHRNB1, ABHD3, RPS27L, ACTA1, MEIOC, PDE2A, FUT1, PRKAA2, FAM53B, SYNPR, PLEKHH1, GDF11, PIK3C2B, TPD52L1, LMOD3, FGF11, ACSL6, TM2D1, FABP3, TRAF3IP3, SHISA2, MYMK, MFAP4, TNIK, HSPB3, MATN4, SLC29A2, MEGF6, PRKAG3, N4BP3, FNDC5, GNAI1, FOXO6, INS, KLHL30, OVGP1, ANO5, C11orf16, MYOZ1, CACNG6, RNF11, HJV, ACTA2, MYH6, STAT2, GINS3, SAMD4A, ORAI1, SNTB1, CTRB2, CALML4, ATF3, MTSS2, JAM2, FGD3, MYH8, COQ8A, TTN, NUAK1, OAS2, FGF13, PORCN, TMEM182, GAB2, CUL9, MYO18B, DCLK1, ATP2A1, ADAMTS4, P2RX5, LSM5, MYOM1, EDN1, RHBDL2, ITGA7, SHB, SCN10A, IFFO1, GYG1, ALPK3, DBNDD1, SLC44A4, KLHL5, SLFN13, SMARCD3, HEPHL1, TMEM184A, CYCS, SLC49A3, DHX58, FZD9, PATJ, C11orf65, KLHL40, COBL, MTTP, ARHGAP29, KIFC3, MYH7B, TRIM54, TAGLN, KIF21B, NDUFS4, PLXNB1, RBFOX1, C10orf105, TNNT2, PSMB8, CHRNG, CACNG1, PHF11, RRP12, CCL13, RALGPS2, MYOM2, NEB, PDLIM7, SLC2A6, MYL1, PDGFB, ADM2, CPLX3, OBSCN, CILP, CCDC134, TNNI2, CAV3, WNT7B, CHRNA1, MYADML2, SH3PXD2A, SHISA4, MYPN, CHRND, CYFIP2, MSS51, ANKRD44, CMPK2, EPHB2, MMP15, PKP2, SLC7A1, PTGES3L, ALOX5, BEST1, LAMC2, ID2, POPDC2, PKP4, BBIP1, ECRG4, MYOZ2, CTXN3, KLHL31, FGF21, ROGDI, LGALS3BP, POU4F1, LPAR3, SVBP, NPNT, TMEM44, SPRYD4, TAS1R1, SAG, GRTP1, TRAF4, UBA7, MUSTN1, SH2D6, MSLN, SPSB1, LMOD2, GPRC5C, UQCRQ, SCN5A, RINL, ACTG2, RRAGD, COL22A1, DUSP8, ATP5MC1, DUSP28, DDC, ARL6IP5, HSPB2, NOS1, SDCBP2, ASNS, APOBEC2, SYNPO2L, INPP5J, GPT2, DEPP1, MYOD1, GRIP2, EXTL1, PDE7A, FAM107A, COXFA4, TMEM38B, NDRG2, MYH1, MLLT11, GRHL3, LEF1, RAB44, FRMPD1, BCL2L14, SERF1A, RTP4, ARX, DNAJB5, MORC4, GALNT6, KCNQ4, NRAP, PPARGC1B, BOK, ATG9B, ZBTB18, CCDC141, TRIM6-TRIM34, NCAM1, LAT, PSTPIP2, XIRP1, TNFRSF12A, H4C13, H2AC15, RNF122, PADI2, GYS1, MTHFD2, CYP26A1, RSAD2, STAC3, DPEP1, ATP2A3, IRF7, SLC13A1, CCDC116, IGDCC4, ART1, MFSD2A, FOLR1, INPP4B, JPH2, RAP1GAP2, MYBPH, KIF18B, MEF2A, HES6, SORBS2, KCNK13, CRYAB, MYL11, CSDC2, TTC9, ARPP21, NLRC3, TXLNB, RRM2, ATP5MK, JPH1, TEKT5

Column: 41598_2021_98792_MOESM3_ESM.xlsx-S4_-_C2C12_GSEA_analysis-human_ortholog_1
Caption: interactors with high confidence score (> 0.8) identified in the STRING database31 (Supplementary Table **S1**)  Supplementary Tables
Genes (373): RASSF2, TLR4, XDH, GAS7, GAS2, PGM2L1, HMGCLL1, BMP5, NREP, GPR149, CBX3, ULBP1, HLF, SASH1, PSD4, TINAGL1, NCALD, FOXL1, CAV1, B3GALT5, NSG1, EPDR1, ERFE, GAS6, HS3ST5, CCDC3, ADAMTS1, KCNJ2, F7, CDA, CRLF1, MAP6, TENM4, VDR, AOX1, SLC16A1, GLA, TLE1, PLCG2, DHRS3, SLC16A11, NXPH3, RADIL, PRCP, CALCRL, TRPM6, HLA-G, ADK, MGAT5, ARSJ, ACSS3, FETUB, IGSF11, CACHD1, S1PR1, ERRFI1, ACTR3B, CPZ, PTGER4, LBH, AQP1, RNF144B, PPARG, EGR2, SLURP1, MTCL3, GHR, SLC6A2, ENPP1, MC5R, CAT, ZNF503, SLC14A1, SEMA6D, MMP28, BPNT2, FUT4, GLIS3, SEMA7A, PDE4B, CHST1, AGMO, ELAVL2, EEIG2, AAK1, MAOB, LGR6, SH2D4A, RGS17, MGST1, ADAMTS17, PAPOLB, TRIOBP, MCTP2, RDH10, MBNL3, COL4A6, STAG1, OSMR, LAYN, PAPLN, BDNF, RBP1, HOPX, GRK5, ITGB4, ASS1, VCAN, MAP3K5, EBAG9, CFAP251, CCND1, CDH5, EVA1C, SLC8A1, ARHGAP18, PCDHAC1, PDGFRA, KRT13, EMILIN2, PI16, TNFSF12, BTBD8, ANGPT1, THBD, ELMO1, MINDY1, RIN2, FUT9, RSPH4A, TWIST2, COL16A1, FAM110C, ANO1, GULP1, FAT4, CX3CL1, ESPNL, GJA1, LHFPL6, TNFRSF11B, APLN, ITGA8, FZD8, STEAP2, MYO7A, GSTM5, SERPINE2, SNTB2, CFH, DACT2, KIRREL3, GDNF, HDC, ADH1C, ULK4, CLEC3B, RHPN2, PDE1A, IL1RN, HVCN1, GASK1B, TPRG1, PLIN4, SERPINA6, APOE, HS3ST1, RAB26, SECTM1, S1PR2, ITGB2, PAICS, SEMA6B, LPL, LRATD2, ROR1, SYBU, FGF10, PARD3B, CRYL1, PTPN4, MGP, SQOR, GORAB, SLPI, MMP3, C1QTNF1, NRSN1, RGS2, BOC, RBM41, UGT1A6, SNED1, CD34, PRRG4, NMNAT2, DHRS7, CTNNAL1, FBLN7, SPNS2, KITLG, FZD1, EMP1, TEX19, CCK, DDIT4L, GPM6B, ABCA1, ALOX5AP, LBP, ASIC1, GSTM2, SESTD1, NR2F1, LMCD1, MLH3, GPRIN3, ARHGAP9, S100B, MAN1A1, TMEM178B, PLAC1, RAD18, HBEGF, PRICKLE1, CSGALNACT1, MLANA, WNT5B, SNX29, CALR3, DCLK2, PTCHD1, VCAM1, HECTD2, EREG, OSBP2, IL33, ARSG, GMDS, EPHX1, CLMP, ATF1, PPP3CA, HDAC8, NDST3, PLPP3, ALCAM, PID1, PIK3R1, GSAP, RHOF, OAF, PROSER2, APCDD1, ADARB1, TVP23A, SEMA5A, TMOD3, GPRC5A, PSRC1, PTPRM, QPCT, CMBL, RP2, CDH26, PTPDC1, CD248, COBLL1, CCDC82, SMOC2, ANPEP, ALDH3A1, MMP13, PDK4, CAMSAP3, SARDH, LRRN3, EMB, DIO2, SLC25A13, OPN3, C1GALT1, PDP1, SMPD3, B3GNT9, ENPEP, PLAT, COL8A1, AR, IGLON5, SESN3, CLDN15, SLC43A3, MACROH2A2, ADAMTS2, ADAMTSL3, CSF2RB, BCL6B, FGF7, PEG10, ADRA1D, ADH7, CXCL12, CES1, MCUB, PI15, TP53I11, IL6R, RAPGEF3, RSPO3, MBNL1, CNTN1, RERG, DLG2, IL16, GLRX, LYSMD2, CLCA1, FLRT1, L1CAM, PDE3B, CPED1, PDE10A, SPON2, PLA2G7, FAP, MBOAT4, LOXL4, NR4A3, FAM131B, EFHB, TMEM220, RAB39B, TRIB2, PRKG2, BACE2, PTGFR, COL5A3, REPS2, OSR1, BLNK, PCDH18, GBGT1, SPP1, PRRX1, HOATZ, FBXO2, MRGPRF, SH2D1B, IGFBP4, SOX9, DKK2, NGF, OGFOD3, PCDH9, SORCS3, IL18RAP, ENPP2, IL7, SOD3, ADAMTS12, DUSP4, PHEX, SPNS3, GFRAL, DUSP6, TNFRSF9, TGM5, NIPAL1, OMD, TERT, FOXC1, CLRN1

Column: 41598_2021_98792_MOESM3_ESM.xlsx-S5_-_MEF2A_core_enriched-Unnamed_2
Caption: interactors with high confidence score (> 0.8) identified in the STRING database31 (Supplementary Table **S1**)  Supplementary Tables
Genes (143): VEZF1, NR0B2, MYOG, GPBP1L1, CASQ1, RGS9BP, HRK, PMEPA1, MYL3, PHKA2, FBXW11, ACVR2A, KLHDC8B, PREP, PDLIM1, LGALSL, TNNI1, FGF13, WIPI1, PDE6D, USP47, RCOR1, ENO3, PCDH9, EDEM1, ADGRD1, LGI1, GARRE1, ALPK2, XK, PLEKHH3, NEB, HDAC7, CPEB4, REEP1, RNF145, PABPC4, DNAJA4, IGSF21, PCDH11X, MIA2, PRKAG1, DPYSL3, MID1IP1, HSPB3, ARPC5L, FBXO40, FBXO11, JUN, KCNJ2, GRIA3, FILIP1, YARS1, PPARGC1A, CACNA2D3, INPPL1, ANKMY2, ZBTB18, ASB16, TRDN, PLPP7, TSPAN13, SLC25A4, RAP2C, MCU, NDRG2, TTC17, NREP, SPIB, HIBADH, ELAVL4, GRB14, GPC4, TOB2, BEX2, CYP2E1, FXR1, TSC1, ITGA7, MYL1, ATF3, MID2, PPP2R3A, DIP2B, NNT, ELMO2, SLC8A3, BEST3, TUBA4B, CKMT2, SDHC, CACNB1, POU4F1, SLCO5A1, MYOZ1, FITM1, KCNA7, OTUD7B, SMYD1, CFL2, MACO1, SLC2A4, TMEM255A, USP2, RNF207, USP13, TLK2, PI15, TPM2, CTHRC1, HRC, ASB4, NFAT5, FGB, PATZ1, RHOBTB1, CAPN3, RARA, NME5, ZNF385B, CKB, GYG1, TRIM8, AKAP1, COL13A1, BCL9L, ITSN1, HOXC4, DGKI, BAMBI, SLC26A6, ATXN1, NR4A1, CORO6, SMPX, ADCY2, ARHGEF37, SMAD3, RRAD, DCAF17, LOXL4, ZHX2, SCML1

Column: 41598_2021_Article_98792.nxml--Gene_symbol
Caption: The GWAS analysis identified one SNP significantly associated to baseline Si (DNAL**1**)  Genomic loci showing, at a minimum, suggestive association with ΔSi and baseline SiTGM6–SPATA16IQSEC1LOC105376955RP11-767C1.2CAND2WWC1FAM228ACDH13PNMA1RP3-414A15.10DNAL1RP3-414A15.2IQCJIQCJ-SCHIP1PRKACBCHODLLOC101927375LOC105370295
Genes (14): CAND2, FAM228A, TGM6, SPATA16, CDH13, IQSEC1, WWC1, PRKACB, DNAL1, LOC101927375, IQCJ, IQCJ-SCHIP1, PNMA1, CHODL
